Gene lists read by software from the paper's tables and supplementary files (Rummagene). Names were converted to human gene symbols, whatever the organism studied; row order is not kept.

Genes (7): GAK, NUAK2, CAMK2D, CAMK2B, TTK, NEK10, CAMK2G
Column: oncotarget-09-35226-s002.xlsx-Supplementary_Table_1C-Unnamed_1
Caption: and disease-relevant mutant variants were analyzed using the KINOMEscan® selectivity screening platform (Supplementary Table 1A-**1C**)

Genes (10): HIPK2, PIK3C3, CLK1, CLK4, CSNK2A2, STK16, CDK4, ULK2, PIP4K2C, TTK
Column: oncotarget-09-35226-s002.xlsx-Supplementary_Table_1C-Unnamed_3
Caption: and disease-relevant mutant variants were analyzed using the KINOMEscan® selectivity screening platform (Supplementary Table 1A-**1C**)

Genes (48): SGK2, SGK3, CDK7, DYRK2, MAPK10, HIPK3, SGK1, MAP3K19, GSK3B, CILK1, STK16, PIM3, CLK4, GRK4, MAPK8, DYRK1B, CSNK2A2, CLK1, MAPK15, HIPK2, CAMKK2, PIKFYVE, CDKL5, CAMK2A, PIK3C3, PRKCE, CAMK2D, CSNK2A1, CDK16, TAOK3, CIT, MAST1, PIM1, PAK2, NEK10, CLK2, GSK3A, HIPK1, CAMK2B, AAK1, IRAK1, DYRK1A, CDK4, CDKL2, CAMK2G, MAP2K3, DAPK3, MAP2K6
Column: oncotarget-09-35226-s002.xlsx-Supplementary_Table_1C-Unnamed_4
Caption: and disease-relevant mutant variants were analyzed using the KINOMEscan® selectivity screening platform (Supplementary Table 1A-**1C**)

Genes (101): HIPK3, CDKL5, COQ8B, PIKFYVE, CLK2, TAOK2, SGK1, PHKG2, RIOK3, DAPK2, STK17A, CAMKK2, MAPK9, RIOK1, ERN1, GRK2, GAK, BMP2K, MAPK15, SGK2, MAP2K3, PIM2, NTRK1, PIM3, NEK10, CAMK2B, CAMK2G, CDK14, PIM1, MINK1, PRKCE, MAP4K2, STK39, ROCK2, CLK1, CLK4, NIM1K, GRK4, MYLK, TAOK1, PLK4, DCLK3, DMPK, MAST1, ULK2, HASPIN, PIP5K1A, CSNK2A2, HIPK1, PAK2, CDK4, IRAK3, AAK1, DYRK1B, GSK3A, MAK, DAPK3, CDKL2, HIPK2, ROCK1, HIPK4, SGK3, CDK16, CDKL1, CDK13, PKN1, CAMK1D, CAMK2D, CDK7, PRKD2, TTK, PRKD1, DYRK1A, IRAK1, MAPK8, TLK1, CHUK, CDK9, CDK18, PIK3C3, SRPK3, MAP3K19, CILK1, CAMK2A, MET, CDK17, TAOK3, CSNK2A1, STK33, CAMKK1, PHKG1, NUAK2, GSK3B, MAPK10, CIT, STK16, CDKL3, PRKCD, DYRK2, PRKD3, MAP2K4
Column: oncotarget-09-35226-s002.xlsx-Supplementary_Table_1C-Unnamed_5
Caption: and disease-relevant mutant variants were analyzed using the KINOMEscan® selectivity screening platform (Supplementary Table 1A-**1C**)

Paper: PMC6219668
